Paper: PMC11761428
Gene lists read by software from the paper's tables and supplementary files (Rummagene). Names were converted to human gene symbols, whatever the organism studied; row order is not kept.

Column: CAM4-14-e70597.nxml-TABLE_3-Gene
Genes (46): MLH1, TRIP12, XRCC5, BARD1, NUP155, AHCTF1, WDR48, MSH2, TTF2, FANCD2, PMS1, SPDL1, CENPF, DYNC1LI1, CLASP1, WDR33, PARP1, SMARCA5, CLASP2, RBBP4, COPS4, RIF1, NDC1, CKS1B, RAD1, POLR2B, RFC1, MCM2, SETD2, WDR77, MAD2L1, MCM6, ACTR8, MSH6, XPO1, ANAPC4, RAD18, PNO1, SPC25, EYA3, SMARCAL1, ACTL6A, TSR1, SFPQ, ORC2, UIMC1
